Paper: PMC12142285
Gene lists read by software from the paper's tables and supplementary files (Rummagene). Names were converted to human gene symbols, whatever the organism studied; row order is not kept.

Column: Supplementary_Data.pdf-0-Genes
Genes (17): ABCB1 ABCC1 ABCC2 ABCC4 ABCC5 ABCG2 AKT3 BDNF CDKN1B CYP2C8 CYP2E1 EGFR ERCC1 FOXO1 GRIN3A GSK3B HMMR

Column: Supplementary_Data.pdf-1-MTOR
Genes (19): MTOR NOS3 NR1I2 NTRK2 PDK1 PERP PHOX2B PIK3CA PIK3CG PIK3R1 PRRC2A PTEN RB1CC1 SERPINA5 SLC31A1 STAT5B TPMT TSC1 VEGFA
